Paper: PMC10807637
Gene lists read by software from the paper's tables and supplementary files (Rummagene). Names were converted to human gene symbols, whatever the organism studied; row order is not kept.

Column: ijo-64-03-05613.nxml-Table_I-Gene; Supplementary_Data2.pdf-0-Gene
Genes (11): KLHDC8A, CAMK1D, CHST2, TEX15, BRDT, GDNF, ADRA2C, CALCB, WNT16, IRS4, RYR2
